Paper: PMC9637130
Source: Rummagene, which extracts columns of genes from supplementary tables. Genes are given as human symbols even where the study used another organism, and not in the table's order.

Column: 41598_2022_22879_MOESM2_ESM.txt--ME
Caption: Supplementary Information 2
Genes (22): AGO2 CYFIP1 DCP2 DCPS EIF3D EIF4A1 EIF4E EIF4E1B EIF4E2 EIF4E3 EIF4G3 GEMIN5 IFNG LARP1 LSM1 NCBP1 NCBP2 NCBP2L NCBP3 NSUN2 SNUPN WDR4
